Gene lists read by software from the paper's tables and supplementary files (Rummagene). Names were converted to human gene symbols, whatever the organism studied; row order is not kept.

Genes (7): OSR1, DAPK1, PAK5, MKNK1, PLK1, PAK4, PDK1
Column: 41467_2021_23983_MOESM4_ESM.xlsx-Figure_7C-Unnamed_2; 41467_2021_23983_MOESM4_ESM.xlsx-Figure_7C-Unnamed_10

Genes (97): INSR, RPS6KA3, TTK, PIM1, MAPK8, MAPK7, TSSK1B, ULK1, STK11, MAP4K3, TTBK1, PKD1, RIPK2, HIPK3, TESK1, CHEK1, GCK, MAPK3, TTBK2, PAK5, MAP3K9, PIM3, BRSK1, ZAP70, CLK2, SIK3, MARK1, YES1, ULK2, RPS6KA1, MAPK9, MAP3K1, CHEK2, SGK1, INSRR, IRAK1, DYRK2, NEK6, MAPK15, DYRK3, MARK3, MAPK1, MAPKAPK5, STK26, STK24, NUAK1, IRAK4, ERBB4, PAK4, BTK, PKN2, PHKA2, TGFBR1, RPS6KA5, CAMK1, PLK1, MAP2K1, MARK4, BRSK2, CSK, MAPKAPK2, MAPK10, MAP3K11, SYK, MAPKAPK3, DAPK1, MELK, MINK1, JAK3, OSR1, MAP2K6, STK3, SRPK1, PDGFRA, MKNK1, TLK1, PAK6, TBK1, HIPK1, DYRK1A, PIM2, MAP3K5, WNK1, MKNK2, PAK2, HIPK2, EIF2AK3, RPS6KB1, PTK6, MAP4K5, STK33, MAP2K2, PDK1, DDR2, TEK, MARK2, SIK2
Column: 41467_2021_23983_MOESM4_ESM.xlsx-Supp_Fig_10_L2Zn3_6-Unnamed_1; 41467_2021_23983_MOESM4_ESM.xlsx-Supp_Fig10_L2Cu3_6-Unnamed_2

Paper: PMC8222254
